Paper: PMC3325289
Source: Rummagene, which extracts columns of genes from supplementary tables. Genes are given as human symbols even where the study used another organism, and not in the table's order.

Column: mv-v18-565.nxml--Unnamed_0
Caption: **Table 2**  Aqueous cytokine concentrations comparing TAU, IU, and ControlsCytokinesIL-2IFN-γIL-6IL-10IL-12TNF-αCCL2CXCL8CXCL9CXCL10IL-9
Genes (8): CXCL9 CXCL8 IL2 CCL2 CXCL10 IL10 IL9 IL6
